Gene lists read by software from the paper's tables and supplementary files (Rummagene). Names were converted to human gene symbols, whatever the organism studied; row order is not kept.

Genes (16): CDH1 TWIST1 CCNB1 POU5F1 SNAI2 NANOG ZEB1 CCNB2 SOX2 BMI1 CD44 IL6ST RAD51 VIM B2M GAPDH
Column: oncotarget-04-1698-s001.docx-4-Gene
Caption: (ALDH+/CD44+) comprised the smallest subset with ALDH/CD44 non-expressing cells (ALDH−/CD44−) forming the largest population (**Supplementary Table S1**)

Paper: PMC3858556
